Paper: PMC11972977
Source: Rummagene, which extracts columns of genes from supplementary tables. Genes are given as human symbols even where the study used another organism, and not in the table's order.

Column: ALZ-21-e14598-s001.docx-0-Closest_gene
Genes (25): ABCA7, ACE, ADAM10, ADAMTS1, APOE, BIN1, CASS4, CD2AP, CLU, CR1, ECHDC3, EPHA1, FERMT2, INPP5D, IQCK, MS4A2, NYAP1, OARD1, PICALM, PTK2B, SLC24A4, SORL1, SPI1, TREM2, WWOX
